Paper: PMC13605391
Gene lists read by software from the paper's tables and supplementary files (Rummagene). Names were converted to human gene symbols, whatever the organism studied; row order is not kept.

Column: v1.xml-Table_2-Gene
Genes (18): WNT11, LRP2, GSK3B, HHATL, TCF7L1, CD151, APC2, WNT5B, CSNK1G2, EIF4E, FZD5, MC1R, CDH1, RAB23, CSNK1G3, APC, FZD6, FAT2

Column: v1.xml-Table_3-Gene
Genes (5): FZD5, CSNK1G2, APC, WNT11, GSK3B
